Paper: PMC6354004
Gene lists read by software from the paper's tables and supplementary files (Rummagene). Names were converted to human gene symbols, whatever the organism studied; row order is not kept.

Column: main.nxml--Gene
Caption: (Nanog, Sox2, and Oct-4), nestin and PDX-1 genes at the end of expansion phase (**Table 1**)  List of human gene-specific primers for RT-qPCRSOX2NANOGNESOct-4PDX-1GAPDH
Genes (6): PDX1 NANOG POU5F1 NES SOX2 GAPDH
